Paper: PMC8261504 (part 33 of 183)
Source: Rummagene, which extracts columns of genes from supplementary tables. Genes are given as human symbols even where the study used another organism, and not in the table's order.

Column: ADVS-8-2101458-s013.xlsx-S_Table_8_3_GSE21032-Unnamed_52
Caption: Supporting Table 8.3  Click here for additional data file
Genes (1668): A2M, ABCB4, ABCC4, ABCG8, ABI1, ABTB3, ACACA, ACD, ACO1, ACP3, ACSBG1, ACSL1, ACSL4, ACSL6, ACTG1, ACTN1, ADAMDEC1, ADAMTS12, ADAMTS13, ADAMTSL1, ADAMTSL2, ADARB1, ADAT1, ADCK5, ADGRE2, ADGRE3, ADIPOQ, ADRA1A, ADRA2A, ADRB2, ADRB3, AEBP1, AGBL5, AGFG1, AGPAT5, AGPS, AGTPBP1, AGTR1, AHNAK2, AK4, AKAP9, AKR1B1, AKR1B10, AKR1C1, AKT3, AKTIP, ALAS1, ALCAM, ALDH1A1, ALOX15B, ALOX5, ALPL, AMBP, AMBRA1, AMOTL1, ANAPC13, ANAPC7, ANK1, ANK3, ANKH, ANKLE2, ANKRD44, ANKRD49, ANP32B, ANXA2, ANXA4, ANXA6, AOC2, AP2A1, AP3D1, APH1A, APP, APPL2, AQP3, AQP7, AQR, ARAF, AREG, ARF3, ARHGAP11A, ARHGAP23, ARHGAP29, ARHGAP35, ARHGAP4, ARHGAP5, ARHGDIB, ARHGEF26, ARHGEF28, ARHGEF4, ARL2BP, ARL4A, ARMC10, ARPC4, ARRB2, ASAP1, ASMTL, ASPHD2, ASPM, ATAD2, ATAT1, ATF4, ATOH8, ATOSA, ATP10A, ATP2B4, ATP4B, ATP5F1B, ATP5MC3, ATP6AP1, ATP6V0A2, ATP6V0C, ATP6V0D2, ATP6V0E2, ATP6V1E1, ATP8A2, ATP8B4, AURKA, AXIN2, B2M, B3GALNT1, B3GALT5, B3GNT4, B3GNT9, B4GALNT2, BAD, BAG1, BAX, BAZ2A, BCAR1, BCAS1, BCL10, BCL2A1, BCL2L1, BCL3, BCS1L, BEX4, BHLHE40, BHLHE41, BHMT, BIN1, BIRC5, BLOC1S6, BMAL2, BMF, BMP1, BMP4, BNIP2, BOLA1, BOP1, BRAF, BRCA1, BRCC3, BRSK2, BSG, BTAF1, BTC, BTG2, BTG3, BTN2A2, BUB1, BZW2, C1QBP, C1QC, C1QTNF3, C1orf21, C4A, C7orf25, C9orf78, CA11, CA12, CACYBP, CADM1, CALCOCO2, CALM2, CALM3, CALML3, CAMK2D, CAMK4, CAND1, CAPRIN2, CAPZA2, CARD14, CARS1, CARS2, CASP1, CASP5, CASP7, CASP9, CAT, CAV1, CBX3, CCDC186, CCDC27, CCDC33, CCDC7, CCL2, CCL20, CCL21, CCL23, CCL5, CCN1, CCN2, CCNA2, CCNB1, CCNB2, CCND1, CCNE1, CCNF, CCNL1, CCNT2, CCR2, CCR5, CCT3, CD180, CD1C, CD28, CD2AP, CD3D, CD55, CD5L, CD7, CD72, CD83, CDA, CDAN1, CDC123, CDC14B, CDC25A, CDC42, CDC42EP3, CDC6, CDH20, CDK1, CDK10, CDK2, CDK5R1, CDKAL1, CDKN1A, CDKN2A, CDKN3, CDS2, CEACAM1, CEBPG, CELSR1, CENPA, CENPC, CENPE, CENPF, CENPN, CENPQ, CEP70, CERK, CFAP20, CFAP57, CFAP90, CFD, CFL2, CFP, CHI3L1, CHKA, CHPT1, CHRDL2, CHRM1, CHRNA9, CHST1, CHSY1, CISH, CKAP2L, CKB, CKS2, CLCA2, CLDN1, CLDN3, CLDN4, CLDN5, CLEC2A, CLEC4A, CLEC4D, CLEC4M, CLEC5A, CLIC4, CLIC6, CLSTN2, CLU, CMPK2, CMTM3, CNN3, CNTN1, COL17A1, COL1A1, COL1A2, COL4A2, COL4A3, COL4A5, COL5A1, COL5A2, COL8A1, COLEC12, COPB2, COQ10B, COX7A2L, COX7B, CP, CPA2, CPA5, CPAP, CPE, CPM, CPN2, CPSF1, CRABP1, CREB3L1, CREM, CRHR2, CRIM1, CRISP3, CRTAP, CRTC1, CRYAB, CSE1L, CSF1R, CSF2RA, CSK, CSTB, CSTF2, CT45A3, CTBP1, CTH, CTNNB1, CTSB, CTSC, CTSW, CUL4B, CUL9, CWC15, CXADR, CXCL10, CXCL11, CXCL2, CXCL5, CYB5R3, CYBB, CYLD, CYP19A1, CYP1B1, CYP27B1, CYP2A6, CYP2C8, CYP2E1, CYP4F12, CYP4F2, CYRIA, CYSTM1, DAB2, DAG1, DALRD3, DAP3, DAZL, DCLK1, DCTN3, DDHD2, DDI2, DDIT4, DDX17, DDX18, DDX21, DDX24, DDX28, DDX39B, DDX54, DEFA1, DEFB4A, DENND4B, DFFA, DGKQ, DGUOK, DHFR, DHRS3, DHRSX, DHX9, DIXDC1, DKC1, DNAJA1, DNAJB8, DNAJB9, DNAJC10, DNAJC6, DNASE1L3, DNM2, DNMBP, DOCK10, DPEP1, DPT, DRG2, DSCC1, DSP, DST, DTYMK, DUSP1, DUSP11, DYNLRB1, DYNLT3, DYRK2, E2F2, E2F3, E2F4, ECHS1, ECM1, ECT2, EDC3, EDEM1, EFNB2, EFTUD2, EGR3, EGR4, EIF1, EIF2AK2, EIF2B2, EIF2S2, EIF3D, EIF4A1, EIF4EBP1, ELAVL4, ELF3, ELK1, ELK4, ELOVL3, ELOVL5, EMCN, EMILIN1, EMP3, ENAH, ENDOU, ENO3, ENPEP, ENTPD6, EP300, EPAS1, EPB41L1, EPB41L4B, EPB42, EPCAM, EPHB1, EPHX1, EPN1, EPOR, EPS8, ERVMER34-1, ESCO2, ESR1, ESYT2, ETF1, ETS1, ETV5, EVI2B, EVL, EXO1, EXOC7, EXOSC1, F11R, F13A1, F2, F2RL1, F2RL2, FA2H, FABP4, FABP5, FADS1, FAM110C, FAM133B, FAM171B, FAM25A, FASLG, FASN, FAT2, FBL, FBN2, FBRS, FBXO3, FBXO32, FBXW7, FCER1G, FCGR1A, FCGR2A, FCHSD2, FCN1, FEN1, FER, FERMT2, FFAR4, FGA, FGB, FGF2, FGF22, FGF7, FGFR1, FGFR4, FGR, FH, FHOD1, FKBP1A, FKBP6, FLAD1, FLI1, FLNA, FLNC, FLOT1, FLT1, FOLH1, FOLR1, FOS, FOSL1, FOXA2, FOXL1, FOXM1, FOXN4, FOXO4, FRMD4B, FRS3, FSHB, FSTL3, FUBP1, FUS, FUT8, FYN, FZD2, FZD7, G0S2, GABBR1, GABRB1, GADD45A, GALNT2, GALT, GART, GAS6, GATA3, GATAD2A, GCLC, GCLM, GCNT1, GCNT2, GDF6, GEMIN5, GEN1, GFAP, GFPT1, GGA3, GHR, GIMAP4, GINS1, GINS2, GJA4, GJB2, GLI1, GLI4, GLRX2, GLT1D1, GLUL, GMFG, GMPPB, GNAI1, GNAI3, GNB3, GNG10, GNG11, GNG8, GNL2, GPAA1, GPC3, GPER1, GPI, GPRC5B, GPX2, GRB2, GRB7, GRHL1, GRIK5, GRIN2C, GRK2, GRK5, GSK3B, GSN, GSPT2, GSTA4, GSTM1, GTF2A2, GTF2E1, GTF2E2, GTF2H1, GTF2H3, GTF3C4, GTPBP4, GYS2, GZMA, H1-1, H2AC14, H2AC4, H2AC6, H2AX, H2BC21, H3-3A, H3-4, H3C8, H4C14, H4C15, H4C2, H4C5, HAAO, HADH, HAGH, HAPLN1, HAS3, HBE1, HBZ, HDAC4, HDC, HDGF, HDGFL3, HELZ2, HES1, HEXIM1, HEY1, HGD, HIGD2A, HIVEP3, HKDC1, HLA-C, HLA-DOB, HLA-DPB1, HLA-DRA, HLA-DRB1, HLA-DRB3, HLA-DRB5, HMGA1, HMGCR, HMGN2, HNRNPH3, HNRNPL, HOMER3, HOXA7, HOXC11, HRAS, HSD17B10, HSF1, HSPA1A, HSPA5, HSPA8, HSPB1, HSPE1, HSPG2, HTR2A, HTR6, HVCN1, HYOU1, ICAM1, ID1, ID3, IDH3A, IDO1, IDUA, IER2, IER5, IFI16, IFIH1, IFIT3, IFNA14, IFT74, IGF1, IGF1R, IGFBP6, IGFBP7, IGSF10, IKBKE, IKBKG, IKZF2, IL10RB, IL17RA, IL1A, IL1R1, IL1R2, IL1RN, IL3, IL4R, IL5, IL6ST, IL7R, ILF2, ILK, IMPA2, IMPACT, ING1, INHBA, INPP4B, INPPL1, INSL4, IP6K1, IQGAP1, IQGAP2, IRAG2, IRAK2, IRF6, IRF8, IRF9, IRS4, ISCA1, ISG15, ISG20, ITGA6, ITGA9, ITGB1, ITGB3, ITGB4, ITGB5, ITGB8, ITGBL1, ITPR1, ITPR2, ITPR3, JAK1, JKAMP, JMJD1C, JMJD6, JUNB, JUND, KANK3, KAT2B, KAT6B, KATNB1, KCMF1, KCNE3, KCNF1, KCNJ9, KCNMA1, KCNN3, KCNN4, KCNV2, KDM3A, KHDRBS1, KIF11, KIF20B, KIF21A, KIF22, KIF2A, KIF4B, KIF6, KLF5, KLHL23, KLHL24, KLK2, KLK5, KLRF1, KNSTRN, KPNA2, KPNA6, KRT17, KRT20, KRT6A, KRT7, KRT8, KRT81, KYNU, LALBA, LAMA3, LAMB2, LAMC2, LAMP1, LAMP3, LAPTM5, LASP1, LAT, LBP, LBR, LCK, LDB1, LEF1, LEMD1, LGALS1, LIMK1, LMO2, LPAR6, LPCAT1, LRP1, LRRC37A3, LRRC59, LRRC72, LRRFIP1, LSM14A, LSM14B, LSM4, LTA4H, LTB, LTB4R, LY6E, LY75, LYN, LYPD3, MAFK, MAGED1, MAGEH1, MAGT1, MALT1, MAML1, MANF, MAOA, MAP1B, MAP2K2, MAP2K3, MAP3K1, MAP3K12, MAP3K4, MAP7, MAPK1, MAPK10, MAPK12, MAPK13, MAPK14, MAPK3, MAPK7, MAPK9, MAPKAPK2, MARCKSL1, MARF1, MAST2, MAT1A, MATCAP2, MATN1, MATN2, MATN4, MAX, MBD2, MBP, MCCC1, MCL1, MCM10, MCM2, MCM4, MCM6, MCM7, MCU, MDH1, ME1, MEA1, MEST, METAP2, METTL13, METTL25, METTL8, MFNG, MGAT4C, MGP, MGST1, MGST2, MKI67, MLH1, MLST8, MMP11, MMP19, MMP21, MMP25, MMS22L, MMUT, MNT, MOGS, MPO, MPP1, MRC2, MRPL12, MRPL15, MRPL33, MRPL35, MS4A6A, MSH2, MSMO1, MSN, MSX1, MT-ND2, MT1F, MT2A, MT4, MTAP, MTMR6, MTOR, MUC20, MX1, MXD4, MYBL2, MYL2, MYL4, MYO10, MYO5C, MYO9B, MYOC, MYOF, MYOM1, MZB1, NAA10, NAA15, NADK2, NADSYN1, NANS, NAP1L4, NAPA, NBL1, NBN, NBPF10, NCAPH, NCF4, NCK1, NCK2, NCR3, NCSTN, NDC80, NDRG1, NDST3, NDUFA3, NDUFB1, NDUFB5, NDUFS7, NECAB3, NECAP2, NECTIN2, NECTIN3, NEIL2, NEK2, NEU1, NEU4, NF2, NFATC2, NFKB1, NFKB2, NFKBIA, NHLH2, NHP2, NHSL2, NID1, NINJ2, NIPAL3, NKAIN4, NKD2, NLK, NME1, NME6, NMI, NNAT, NOCT, NOS1, NOS2, NOTCH2, NOTCH4, NPB, NPIPB15, NPR3, NR1D1, NR1I3, NR3C2, NR4A1, NR4A3, NRAS, NRCAM, NRG2, NRP2, NSUN2, NT5C3A, NT5DC3, NT5E, NUCLEOLIN, NUDT1, NUP133, NUP155, NUP205, NUP54, NUP62, NUP88, NUP98, NUSAP1, OAS2, OCEL1, OCLN, ODAM, ODC1, OGFRL1, OGG1, OGN, OPA1, OPN1LW, OPRD1, OPRM1, OPTN, OR10Z1, OR4C13, OR51F2, ORC5, OSBPL1A, OSBPL9, OTOP3, P4HA1, P4HB, PAH, PAIP1, PAIP2B, PAK1, PAK3, PANK1, PAPOLA, PARM1, PARP1, PATJ, PATL1, PAX9, PBDC1, PBK, PBX1, PBX3, PCCB, PCDH7, PCDHB14, PCDHB16, PCDHGA8, PCK1, PCMT1, PCNA, PCSK6, PCYT2, PDCD2, PDE1B, PDE4C, PDE6B, PDE9A, PDGFB, PDGFC, PDGFRB, PDHA1, PDHX, PDLIM3, PDPK1, PDPN, PDXP, PDYN, PDZK1, PEBP1, PENK, PER3, PET100, PEX1, PFKFB4, PFKP, PGAM4, PGLYRP1, PGM2L1, PGRMC1, PHF10, PHF20L1, PHKA1, PHYHIPL, PIAS3, PICALM, PIGK, PIGU, PIK3C3, PIK3CA, PIK3CG, PIK3R3, PIK3R5, PIN4, PINX1, PIPOX, PISD, PITPNA, PITPNB, PITX2, PKD2, PKN3, PLA2G12A, PLA2G15, PLA2G1B, PLA2G4A, PLA2G4F, PLAA, PLCB1, PLCG1, PLD1, PLEKHG3, PLK1, PLPP2, PLSCR1, PLSCR4, PLXDC1, PLXNB1, PMAIP1, PMF1, PMP22, PNKP, PNMT, PNP, PODXL, POLD2, POLR1E, POLR2C, POLR2D, POLR2F, POLR2H, POLR3A, POLRMT, POU2F2, POU3F2, PPA1, PPA2, PPAN, PPARA, PPARG, PPARGC1A, PPIB, PPIC, PPIF, PPP1R14B, PPP1R17, PPP1R8, PPP2CB, PPP2R1A, PPP2R5C, PPP2R5E, PPP6R3, PRC1, PRDM6, PRDX4, PRG2, PRICKLE4, PRIM1, PRKACA, PRKACB, PRKACG, PRKAG1, PRKAR1A, PRKAR1B, PRKAR2A, PRKCA, PRKCD, PRKD1, PRKDC, PRKG2, PRKRIP1, PRKX, PRL, PRLR, PRMT2IP, PRNP, PROKR2, PROM1, PROS1, PRPF6, PRPF8, PRR14, PRR3, PRRG1, PRSS22, PRSS3, PRTG, PSEN1, PSEN2, PSG1, PSG6, PSMA4, PSMA6, PSMA8, PSMB2, PSMB4, PSMB5, PSMB7, PSMB8, PSMC1, PSMC6, PSMD10, PSMD11, PSMD12, PSMD13, PSMD2, PSMD3, PSMD7, PSMD8, PSME1, PSME2, PTCH1, PTCRA, PTGES, PTGES2, PTGIS, PTGS1, PTK2B, PTMA, PTPN2, PTPN22, PTPRA, PTPRC, PTPRK, PUS1, PXDN, PYCARD, RAB13, RAB19, RAB1A, RAB20, RAB5C, RACGAP1, RAF1, RAG1, RAG2, RAI14, RALGAPA1, RAN, RAPSN, RARRES2, RASD1, RASGRP3, RASL11A, RAVER2, RB1, RBBP4, RBBP5, RBM14, RBM38, RBM47, RBM8A, RBMX2, RBP1, RBP3, RBP7, RBPMS, RDH10, RDX, RELA, RELN, RELT, RESF1, RET, RETSAT, REV3L, RFC3, RFC4, RGR, RGS2, RGS4, RHEB, RHOB, RHOBTB3, RHOF, RHOH, RHOU, RIC8B, RICTOR, RIDA, RIMBP2, RIN2, RIPK2, RIT1, RNF19A, RNF4, ROBO1, ROCK2, RPA3, RPH3AL, RPL10, RPL11, RPL13, RPL13A, RPL21, RPL23, RPL23A, RPL27A, RPL36, RPL36AL, RPL6, RPL7A, RPN2, RPS10, RPS11, RPS16, RPS21, RPS23, RPS27A, RPS28, RPS3, RPS6, RPS6KA2, RPS6KA3, RPS6KB2, RPS6KL1, RPS7, RPSA, RRM2, RRP12, RRP15, RSAD2, RTP4, RUNX1T1, RUNX3, RUVBL2, RYBP, S100A10, S100A11, S100A13, S100A6, S100A8, S100B, S1PR1, SAC3D1, SAE1, SAP30BP, SAT2, SC5D, SCAP, SCD, SCG5, SCN3A, SCNN1A, SCTR, SCUBE2, SDC1, SDC2, SEC16A, SEC24C, SEC24D, SEH1L, SEL1L3, SEMA3E, SERPINA10, SERPINA6, SERPINB2, SERPIND1, SERPING1, SERTAD1, SESN1, SFN, SFRP1, SFRP2, SFXN1, SFXN5, SGCD, SGCE, SGK1, SGSM3, SH2B2, SH2D3A, SH3GL1, SH3GL2, SH3GLB1, SHB, SHC1, SHC3, SHISA2, SHMT1, SIAH1, SIL1, SIPA1L1, SIVA1, SKP1, SLC12A2, SLC13A3, SLC16A10, SLC16A5, SLC19A3, SLC1A4, SLC20A1, SLC22A23, SLC22A3, SLC22A9, SLC25A14, SLC25A22, SLC25A24, SLC25A44, SLC25A5, SLC25A53, SLC27A1, SLC28A3, SLC29A3, SLC2A1, SLC2A10, SLC2A14, SLC30A3, SLC35C1, SLC35D2, SLC36A1, SLC38A1, SLC39A1, SLC39A7, SLC39A8, SLC44A4, SLC48A1, SLC4A3, SLC4A5, SLC4A7, SLC66A1, SLC6A12, SLC6A8, SLC7A11, SLCO2A1, SLCO3A1, SLCO4C1, SMAD1, SMAD3, SMARCA1, SMARCA2, SMARCA5, SMARCE1, SMC2, SMTN, SNRNP40, SNRPA, SNRPB, SNX11, SNX13, SNX2, SNX24, SOCS1, SOCS3, SOD1, SOS1, SOX15, SOX17, SOX5, SOX9, SP1, SPARC, SPATA17, SPDL1, SPI1, SPINT2, SPP1, SPRED2, SPRY1, SPRY2, SPTA1, SPTAN1, SQSTM1, SRD5A1, SRD5A2, SREBF2, SRF, SRM, SRP72, SRSF1, SRSF2, SRSF5, SRSF8, SSR2, SSX2IP, ST3GAL1, ST6GALNAC2, ST8SIA4, STARD10, STARD5, STAT1, STAT2, STAT5A, STC2, STK17A, STK3, STMN1, STRAP, STRN3, STX18, STX2, STX3, SUCLG2, SUCO, SULF1, SUPT5H, SYK, SYMPK, SYN3, SYNGR3, SYP, SYT4, TAB3, TAC1, TACC1, TAF10, TAF4B, TAF6, TAF9, TANK, TARP, TAS2R50, TASOR, TAT, TBC1D10A, TBK1, TBL1X, TBPL1, TCAF1, TCEA1, TCEA2, TCEAL1, TCF7L2, TCIRG1, TENT2, TENT5A, TFB1M, TFDP2, TFF3, TFRC, TGFA, TGFB3, TGFBR1, TGFBR2, TGFBR3, TGM2, THBS1, THOC1, THRB, TIA1, TICRR, TIMELESS, TIMM22, TIMM23, TIMM8A, TIMP1, TIMP3, TIPRL, TIRAP, TJP1, TJP2, TLE1, TLE2, TLE5, TLR1, TLR8, TLR9, TM4SF5, TMCO5A, TMEM176A, TMEM243, TMEM40, TMEM41A, TMEM45A, TMEM97, TMPO, TMTC2, TNC, TNF, TNFAIP2, TNFAIP6, TNFRSF10C, TNFRSF13B, TNFRSF13C, TNFRSF17, TNFRSF19, TNRC6B, TNXB, TOB1, TOP1, TOP2A, TP53, TPBG, TPI1, TPM1, TPR, TPST1, TRABD, TRAF6, TRIM14, TRIM21, TRIM24, TRIM40, TRIO, TRIP13, TRNT1, TRPV2, TRUB2, TSC22D1, TSC22D3, TSEN15, TSHZ3, TSKU, TSPAN14, TSPO, TTC5, TTK, TTLL5, TUBA1A, TUBB, TUSC3, TWIST1, TXN, TXNRD1, UBA7, UBAC2, UBC, UBE2I, UBE2J1, UBE2S, UBN1, UBOX5, UBQLN4, UGCG, UGGT2, UGP2, UGT1A6, UGT1A9, UHRF1, ULK1, UNC5A, UNC5D, USP6, UTRN, VAMP1, VAMP2, VARS1, VAT1L, VCAN, VCL, VCP, VEGFA, VEZT, VGF, VPREB3, VPS35, VPS50, VPS54, VPS72, VRK2, VWA5A, VWCE, VWF, WASF1, WDFY1, WDFY3, WDR41, WFS1, WWP1, XBP1, XCL2, YARS1, YBX1, YBX3, YIPF5, YPEL5, YWHAE, YWHAQ, YWHAZ, ZAP70, ZBED4, ZBP1, ZBTB14, ZBTB21, ZBTB22, ZBTB47, ZC3H12A, ZCCHC24, ZDHHC14, ZFAND4, ZFAND5, ZFC3H1, ZFHX2, ZFP36L2, ZNF23, ZNF264, ZNF280A, ZNF292, ZNF383, ZNF395, ZNF423, ZNF582, ZNF605, ZNF608, ZNF616, ZNF641, ZNF827, ZYX

Column: ADVS-8-2101458-s013.xlsx-S_Table_8_3_GSE21032-Unnamed_53
Caption: Supporting Table 8.3  Click here for additional data file
Genes (1620): AAMDC, ABCA1, ABCA6, ABCA8, ABCB1, ABCC2, ACACA, ACAT1, ACE, ACIN1, ACKR3, ACOT13, ACOT7, ACOX3, ACVR1, ACVRL1, ADA, ADAM23, ADAMTS13, ADAMTSL3, ADCY6, ADCY8, ADCY9, ADGRG6, ADH1B, ADH5, ADH7, ADIPOQ, ADM, ADRA2A, ADRA2B, ADRB1, ADRB2, AFF4, AGFG1, AGPAT1, AGR3, AKAP12, AKAP13, AKR7A2, AKT1, ALAS1, ALB, ALDH2, ALDH7A1, ALDH9A1, ALDOA, ALG13, ALKBH3, ALOX5AP, ALX1, AMIGO2, AMPD3, ANAPC5, ANK3, ANKH, ANKS1B, ANO4, ANP32E, ANXA1, ANXA2, ANXA4, ANXA5, ANXA9, AP2A2, APAF1, APBB1, APH1A, APOB, APOE, APOOL, AQP1, AR, ARF3, ARF4, ARG1, ARHGAP29, ARHGAP39, ARHGAP5, ARHGAP6, ARHGAP8, ARHGDIB, ARHGEF18, ARHGEF5, ARID4B, ARIH1, ARIH2, ARK2C, ARL14EP, ARL4C, ARL6IP1, ARMC3, ARMC8, ARNT, ARRDC3, ARTN, ASAH1, ASB2, ASH1L, ASNS, ATF3, ATF5, ATF6, ATIC, ATM, ATP1A2, ATP1B3, ATP1B4, ATP5F1B, ATP5F1D, ATP5PD, ATP6V0A4, ATP8A1, ATP8A2, ATP8B1, ATP9A, ATP9B, ATR, AUH, AUTS2, B2M, B3GALT1, B3GNT2, BAD, BAIAP2, BARD1, BAZ1B, BCL11A, BCL2L11, BCL7A, BDKRB2, BGLAP, BGN, BHLHE40, BIRC3, BLM, BLNK, BLOC1S1, BLVRB, BMERB1, BMP3, BMP5, BNC2, BNIP3, BNIP3L, BOP1, BPNT2, BRD4, BSG, BTG1, BTG2, BTG3, BTN2A1, C11orf24, C18orf21, C19orf53, C1QA, C1QBP, C3, C3orf52, C4A, C5AR1, CA12, CA6, CACNA1E, CACNG3, CAD, CALCR, CALR, CAMK2B, CAMKK2, CAND2, CAPG, CAPZA2, CARD11, CASP10, CASP4, CASP8, CAST, CAT, CAV2, CBFA2T3, CCDC167, CCDC43, CCDC71L, CCDC88C, CCL20, CCL21, CCL22, CCL7, CCL8, CCN2, CCNA2, CCNB1, CCNB2, CCNC, CCND1, CCNG2, CCNH, CCNI, CCNO, CCRL2, CCT5, CD1A, CD1D, CD28, CD3E, CD40LG, CD55, CD63, CD68, CD7, CD82, CDC25C, CDC42EP4, CDC5L, CDC6, CDCA3, CDCA7L, CDH2, CDH8, CDK1, CDK2, CDK4, CDK7, CDKN1A, CDKN1B, CDKN2A, CDKN2B, CDKN3, CDS2, CDT1, CEACAM1, CEBPD, CELA3A, CELF1, CENPA, CENPF, CENPL, CENPP, CENPV, CEP55, CFH, CFHR4, CFLAR, CFP, CGA, CHD3, CHD4, CHD6, CHEK1, CHFR, CHI3L1, CHKB, CHMP1A, CHPT1, CHRM3, CHRNA7, CHST1, CHST15, CIB1, CIRBP, CITED2, CKAP2, CKAP4, CKB, CKS1B, CLASP2, CLASRP, CLCF1, CLDN1, CLDN16, CLDN3, CLDN7, CLDN8, CLEC2B, CLEC4D, CLEC7A, CLIC6, CLK1, CLTB, CNN1, CNOT12, CNOT9, COG6, COL11A2, COL16A1, COL17A1, COL3A1, COL5A2, COL6A1, COL6A3, COLEC12, COP1, COPG1, COX4I1, COX6C, CPA3, CPN1, CPNE7, CPPED1, CPT1B, CPT1C, CRABP2, CREBBP, CRIP1, CRYAA, CRYGA, CRYZ, CSE1L, CSF1, CSF2, CSF2RB, CSK, CSNK1D, CSNK1G2, CSNK2A1, CSRP2, CTCF, CTDP1, CTHRC1, CTNNA2, CTNNB1, CTPS1, CTSC, CTSL, CX3CL1, CXADR, CXCL10, CXCL3, CXCL8, CYB561, CYCS, CYP19A1, CYP21A2, CYP24A1, CYP2A7, CYP2W1, CYP39A1, CYP4F11, CYP51A1, CYRIA, CYTH1, CYTH3, DAB2, DACH1, DAG1, DAGLB, DBT, DCN, DCTN2, DCTN3, DCTPP1, DDIT3, DDR1, DDR2, DDX17, DDX20, DDX23, DEF8, DENND11, DENND2B, DEPDC1B, DGAT1, DGKB, DHCR24, DHRS1, DHRS2, DHRS3, DHX38, DICER1, DIP2C, DKC1, DLEC1, DLGAP5, DMKN, DNAJB11, DNAJC19, DNM1, DOK4, DPP6, DPY19L1, DR1, DROSHA, DRP2, DSC2, DST, DSTN, DTNBP1, DTX3L, DTX4, DTYMK, DUSP3, DUSP6, DUSP7, DUT, DYNC2LI1, DYNLL2, DYRK1A, E2F1, E2F2, E2F6, E2F8, EBP, ECT2, EDRF1, EFNB2, EGLN1, EGLN3, EGR1, EGR3, EIF2AK2, EIF3B, EIF3E, EIF4B, EIF4E, EIF5, EIF5AL1, ELAVL1, ELAVL2, ELF2, ELOC, ELOVL2, EMX2, ENDOD1, ENO2, ENO3, ENOSF1, ENPP2, EP300, EPB41, EPHA3, EPHA5, EPS15, EPS8, ERBB3, ERCC5, EREG, ERGIC2, ERLIN2, ERVW-1, ESYT1, ETS2, EVL, EXO1, EXOC5, EYA2, F11R, F3, FAABTP, FABP4, FABP5, FADS1, FAM110C, FAM153A, FAM43A, FAR2, FASTKD3, FBLN2, FBN1, FBXO16, FBXO43, FBXO5, FBXW4, FCGR2B, FCGRT, FCHO1, FERMT2, FGB, FGF18, FGFBP1, FGFR4, FGR, FILIP1, FKBP3, FLNA, FLNB, FLOT2, FN1, FNBP4, FNIP2, FOSB, FOSL1, FOXB2, FOXC1, FOXD1, FOXJ3, FOXM1, FOXN3, FOXO1, FOXO3, FOXQ1, FRS2, FRZB, FSCN1, FSCN2, FUT8, FYB1, FZD8, G0S2, G6PD, GABPB1, GABRA1, GABRB2, GADD45B, GAL, GALK1, GALM, GALNT4, GALR2, GAMT, GART, GAS1, GATB, GATM, GBA1, GBP5, GCH1, GCK, GDA, GDPD1, GEM, GET3, GFI1, GFOD1, GFRA3, GGA1, GGTA1, GIMAP5, GJA1, GJB3, GLB1, GLDC, GLIPR1, GLO1, GLUD1, GMPR2, GNA15, GNAI2, GNAI3, GNAS, GNG11, GNG2, GNG4, GNGT1, GNL1, GNL3, GNPNAT1, GOLGA4, GOLGB1, GOLM1, GOT1, GP1BA, GP5, GPAA1, GPATCH4, GPD1L, GPR107, GPR132, GPR137C, GPR160, GPR171, GPR183, GPR65, GPX3, GPX4, GRB2, GRB7, GRIA4, GRIN2A, GRM5, GRN, GSDMB, GSK3A, GSKIP, GSPT1, GSTK1, GTF2E2, GTF2F2, GTF2H4, GTF2I, GTF2IRD2, GTPBP10, GUK1, GULP1, GUSB, GXYLT2, H2AC18, H2AC25, H2AC4, H2AC6, H2BC3, H2BC5, H2BC9, H3-4, H3C12, H4C13, H4C14, H4C9, HAS3, HBD, HBEGF, HBG2, HCK, HDAC1, HDDC2, HEATR1, HERPUD2, HEXA, HINT1, HIP1R, HLA-DQA1, HLA-DQB1, HLA-E, HLX, HMCES, HMGA1, HMGB1, HMGCS2, HMGN4, HMMR, HNRNPA1, HNRNPA3, HNRNPF, HNRNPK, HNRNPLL, HNRNPU, HOXA10, HOXA2, HOXA6, HP, HPGD, HPSE2, HR, HRAS, HS2ST1, HS6ST1, HSD11B1, HSP90AA1, HSPB7, HSPD1, HSPE1, HSPG2, HSPH1, HTR2B, HTR4, HYAL1, ICAM1, ID2, ID3, IFI30, IFI35, IFI44, IFI44L, IFIT5, IFNA16, IFNA5, IFNG, IGBP1, IGF1, IGF2, IGF2BP2, IGFALS, IGFBP3, IGFBP5, IGFBP6, IGFBP7, IHH, IKBKB, IKBKG, IL10, IL13RA1, IL17RB, IL18, IL1B, IL1R1, IL22RA2, IL2RA, IL32, IL36RN, IL4, IL4R, IL6, IL6ST, IMP4, IMPA2, INA, INS, INSIG1, IRAG1, IRF1, IRF3, IRF8, IRS1, ISOC1, ITCH, ITFG2, ITGA11, ITGA7, ITGAD, ITGAX, ITGB1, ITGB4, ITGB5, ITGB8, ITIH4, ITPK1, ITPR2, ITPR3, JAG1, JAG2, JAK1, JMJD8, JPT1, JUN, KALRN, KCND2, KCNG1, KCNG3, KCNJ10, KCNJ8, KCNK1, KCNK10, KCNK15, KCNMB4, KCNN4, KCNQ5, KDELR1, KDELR2, KDM5B, KDSR, KHDRBS3, KIAA0040, KIF11, KIF20A, KIF21A, KIF23, KIF2C, KIF3C, KIF5B, KIFC1, KITLG, KIZ, KLF10, KLF11, KLF9, KLK2, KLKB1, KPNA1, KPNA2, KRAS, KRT1, KRT18, KRT19, KRT6B, KRT81, KRT86, KRTAP19-1, KRTAP9-9, KTN1, LAMA2, LAMA5, LAMB2, LAMB4, LAMP1, LAMP2, LAPTM4B, LAPTM5, LARP1, LASP1, LAX1, LCN2, LCOR, LDAF1, LDB2, LDLR, LETMD1, LFNG, LGALS2, LHCGR, LHFPL6, LIF, LIFR, LIG1, LIG3, LILRB3, LIMK2, LIX1L, LMO2, LONP1, LPAR1, LPAR3, LPCAT1, LPIN1, LPIN2, LPP, LRIG1, LRP10, LRP1B, LRP5, LRP6, LRRC8D, LRRN2, LRRTM2, LRWD1, LSM3, LSR, LST1, LTA4H, LTB, LTBP1, LTBP2, LTF, LUC7L3, LYN, LYPLA2, LYZ, MAD2L1, MAF, MAGEA3, MAML1, MANF, MAP2K1, MAP2K3, MAP3K11, MAP3K14, MAP3K6, MAP4K4, MAPK1, MAPK14, MAPK15, MAPK3, MAPK7, MAPK8, MAPKAPK3, MARK3, MAT2A, MATN4, MB, MBP, MBTD1, MBTPS2, MCM5, MCM6, MCM7, MCUR1, MDFIC, ME2, MED13L, MED23, MEF2A, MEGF10, MERTK, MESD, METTL1, MFAP2, MFSD1, MGST3, MICAL1, MIF, MIS12, MIXL1, MLST8, MME, MMP2, MNT, MNX1, MORF4L2, MOV10, MPEG1, MPHOSPH6, MPV17, MPZL1, MRPL19, MRPL34, MRPL44, MRPL58, MRPS12, MRPS34, MS4A4A, MSRB2, MT-ND3, MT1A, MT1F, MT1H, MT2A, MTA3, MTAP, MTERF3, MTHFD2, MTIF2, MTMR11, MTMR2, MTMR3, MTMR7, MTOR, MUC1, MUS81, MX1, MXD1, MXRA7, MYB, MYBL1, MYC, MYH11, MYL10, MYL11, MYL7, MYLIP, MYO1D, N4BP2L2, NAA16, NAB2, NABP1, NAE1, NAGK, NANOS3, NAP1L1, NAT2, NBN, NCAM1, NCAPD2, NCAPG, NDEL1, NDRG2, NDUFA1, NDUFB2, NDUFB6, NECTIN4, NEDD4, NEDD4L, NEFH, NEFL, NELFE, NETO2, NEURL3, NFATC1, NFE2, NFE2L3, NFIL3, NFIX, NFKB1, NFKBIA, NGF, NHERF1, NIBAN1, NIBAN3, NKD1, NKG7, NKX3-1, NKX6-1, NLGN2, NMB, NMI, NMNAT1, NMS, NNT, NOL8, NONO, NOTCH3, NPB, NR0B2, NR6A1, NREP, NRG1, NRN1, NRP1, NSD2, NSMCE2, NT5C, NT5C1A, NTSR1, NTSR2, NUCLEOLIN, NUDT12, NUP133, NUP210, NUP62, OAS1, OASL, OGFOD3, OLFM1, OLFM3, OLR1, OPRD1, OPRK1, OPRM1, OR13H1, OR6K6, ORC6, ORMDL3, OSMR, OSTM1, P2RX6, P2RY6, P3H2, PACSIN1, PADI2, PAF1, PAFAH1B2, PAGE1, PAICS, PAK1, PAK6, PANK1, PAPPA, PARD6A, PARS2, PBX3, PC, PCDHGA9, PCGF2, PCK2, PCNA, PCOLCE, PDCD10, PDCD4, PDCD6, PDE1B, PDE2A, PDE3B, PDE8B, PDE9A, PDGFA, PDGFB, PDGFRA, PDK1, PDK3, PDLIM5, PDPK1, PDX1, PEA15, PEX11A, PEX16, PFKL, PFN2, PGM1, PGRMC1, PHLDA1, PHLDA2, PHOX2B, PI4KA, PIAS2, PIK3CA, PIK3CB, PIK3R1, PIK3R5, PIM2, PKP4, PLA2G6, PLA2R1, PLAAT3, PLAC8, PLCB2, PLCB4, PLCG2, PLD1, PLD2, PLEK2, PLEKHA7, PLEKHF2, PLIN1, PLIN2, PLK1, PLOD2, PLPP3, PLSCR1, PLTP, PLXNA1, PLXNC1, PNISR, PNLIP, PNO1, POGK, POLA2, POLD1, POLD3, POLE, POLE2, POLR2D, POLR2E, POLR2I, POLR3C, POLR3GL, POLR3K, POMC, POU2F1, POU4F1, PPA1, PPBP, PPFIA1, PPIA, PPID, PPIH, PPM1A, PPP1CB, PPP1R15B, PPP1R2, PPP1R3C, PPP1R7, PPP2R1A, PPP2R5B, PRAF2, PRDM1, PRDX2, PRDX4, PRH1, PRIM2, PRKACA, PRKACB, PRKAR2B, PRKCA, PRKCB, PRKCE, PRKCQ, PRLR, PRND, PRPF6, PRPH2, PRSS3, PRXL2A, PSAP, PSAT1, PSEN2, PSIP1, PSMA2, PSMA3, PSMA5, PSMA7, PSMB3, PSMB5, PSMB6, PSMB7, PSMB8, PSMB9, PSMC2, PSMC4, PSMD11, PSMD12, PSMD13, PSMD3, PSMD4, PSMD8, PSMD9, PSME1, PSME2, PSME3, PSME4, PSPH, PSTPIP1, PTCRA, PTEN, PTGDS, PTGER2, PTGS2, PTH, PTN, PTP4A1, PTPN1, PTPRA, PTPRC, PTPRJ, PTPRR, PTPRS, PTTG1, PUDP, PURA, PYCARD, PYGB, QNG1, QSOX1, R3HDM4, RAB11FIP2, RAB17, RAB1A, RAB25, RAB32, RAB33A, RAB40B, RAB40C, RAC1, RACGAP1, RAE1, RAF1, RAI2, RALGDS, RALGPS1, RANBP10, RAP1A, RAPGEF1, RAPGEF5, RASEF, RASGRF2, RASGRP3, RASIP1, RASSF3, RBBP5, RBBP6, RBBP8, RBBP8NL, RBKS, RBL1, RBL2, RBM3, RBM39, RBMS1, RBP4, RBPMS, RCAN1, RCHY1, RCN1, RDH11, RECQL5, REEP1, RELA, RELB, REV1, RFC4, RFK, RGS1, RGS16, RHD, RHEB, RHOA, RHOBTB1, RHOJ, RHOQ, RICTOR, RIN2, RIOK3, RNF145, RNH1, RP2, RPA1, RPA3, RPL12, RPL13A, RPL15, RPL18A, RPL24, RPL26L1, RPL36AL, RPL39L, RPL41, RPL7, RPLP2, RPS12, RPS23, RPS25, RPS29, RPS6KA1, RPS6KB1, RRAS2, RREB1, RRM1, RRM2, RSPH1, RSU1, RTCB, RTN4, RUNX1, RUNX2, RWDD2B, S100A10, S100A2, S100PBP, SAA1, SACS, SAE1, SAMD3, SAMD4A, SAMHD1, SAR1A, SATB1, SCAF11, SCAI, SCARB1, SCARB2, SCD, SCHIP1, SCN2B, SCN3A, SDC4, SEC62, SELENBP1, SELENOT, SELL, SELPLG, SEMA3C, SEMA4D, SEMA6A, SERPINB6, SERPINB8, SERTAD2, SERTAD4, SET, SETD1A, SETX, SF3A2, SFTPA2, SFXN3, SGK3, SGMS1, SGO2, SGPP2, SGSH, SH3BP5, SH3KBP1, SHANK2, SHC2, SHMT1, SIM2, SIN3B, SIPA1L3, SIRPA, SIX3, SKIC3, SKIL, SKP1, SKP2, SLC12A6, SLC15A4, SLC16A10, SLC19A2, SLC1A7, SLC24A3, SLC25A30, SLC25A32, SLC25A39, SLC26A6, SLC2A1, SLC2A3, SLC2A4, SLC2A5, SLC30A5, SLC31A1, SLC35D1, SLC35E3, SLC38A1, SLC39A14, SLC44A4, SLC5A4, SLC6A15, SLC7A11, SLC7A3, SLC7A4, SLC7A7, SLC9A8, SLFN12, SLURP1, SMAD5, SMAD7, SMARCA1, SMC4, SMC5, SMC6, SMIM13, SNAP25, SNCA, SND1, SNRPE, SNRPN, SOCS3, SOD1, SOS1, SOS2, SOX4, SPCS3, SPHK1, SPHK2, SPRR1A, SPRY1, SPTAN1, SPTLC2, SRC, SRD5A1, SREBF1, SRM, SRP54, SRPK1, SS18, SSB, SSBP1, SSTR1, ST3GAL2, ST6GALNAC4, ST6GALNAC6, ST8SIA1, STAG1, STAG2, STAM, STAM2, STAMBPL1, STAP1, STAT1, STAT5A, STC1, STC2, STEAP1, STEAP4, STK11, STK39, STK4, STMN1, SUCLG1, SUCLG2, SUFU, SULF1, SUMF2, SUMO1, SUPT16H, SUPT20H, SUSD3, SUZ12, SYF2, SYNCRIP, SYNE2, SYT1, SYTL2, TAB2, TAC4, TAF1C, TAF7, TAF9, TAGLN2, TALDO1, TANGO2, TARP, TAS2R45, TASOR2, TATDN2, TAX1BP3, TBC1D1, TBC1D9, TBCA, TBR1, TBX5, TCF4, TCF7, TCF7L1, TCN1, TDRD7, TEAD4, TEK, TERF1, TERT, TEX15, TFAP2C, TFDP1, TFEC, TFF3, TFPI, TFRC, TGFBR3, TGIF1, TGIF2, TGS1, TH, THEMIS2, THUMPD3, TIAM1, TIMM10B, TIMM9, TIMP2, TIRAP, TJP1, TLCD4, TLE1, TLR1, TLR2, TLX1, TM4SF1, TM6SF2, TMBIM4, TMC8, TMED9, TMEM131L, TMEM134, TMEM158, TMEM167A, TMEM171, TMEM205, TMEM258, TMEM268, TMEM74B, TMPO, TMPRSS2, TMTC3, TNFAIP3, TNFRSF1A, TNFRSF1B, TNFRSF21, TNFSF10, TNMD, TNNI3K, TNPO1, TOB1, TOP1, TOP2A, TOPBP1, TOR3A, TOX, TOX3, TP53INP1, TPD52, TPK1, TRAF2, TRAF4, TRAF5, TRIB3, TRIM21, TRIM29, TRIM32, TRIM37, TRIM38, TRIM9, TRIP13, TRMT1, TSC22D3, TSPAN3, TSPAN4, TSPO2, TSPYL2, TTK, TUBA3C, TUBA4A, TUBB1, TUT7, TWIST1, TYMP, UBA1, UBA3, UBA52, UBAP2L, UBD, UBE2C, UBE2E3, UBE2G1, UBE2H, UBE2S, UBE3A, UBE4B, UBR2, UBR7, UBTD1, UCK2, UGT1A5, UGT2B15, ULK1, UNKL, UPK1B, UQCRHL, USF1, USH2A, USP1, USP10, USP18, USP2, USP4, USP47, USP9X, UTP18, UTP3, UTRN, UTS2B, VAMP2, VAPB, VBP1, VCAM1, VCPIP1, VEGFA, VEGFC, VEGFD, VOPP1, VPS28, VPS4A, VPS4B, VSIG10, VSNL1, VSTM2A, VWCE, WARS1, WDR1, WDR36, WDR37, WIF1, WIPF1, WNT1, WNT16, WNT4, WTAP, WWOX, WWTR1, YES1, YWHAB, YWHAE, YWHAG, YWHAH, YWHAZ, ZBTB10, ZBTB18, ZBTB20, ZC3H12C, ZC3HAV1, ZFP36L1, ZFR, ZMAT3, ZMPSTE24, ZMYND19, ZNF106, ZNF146, ZNF217, ZNF280D, ZNF33A, ZNF516, ZNF583, ZNF609, ZNF652, ZNF7, ZYG11B
